Gene lists read by software from the paper's tables and supplementary files (Rummagene). Names were converted to human gene symbols, whatever the organism studied; row order is not kept.

Genes (29): ADAMTS4, ANO4, ARID4A, ATL1, CDH26, CDKL3, DUSP8, EMSY, EPHA2, EPS8, ERCC5, F11R, FLRT1, HSPA12A, KIF3C, LGI4, LPIN1, LRRK2, NEFH, NET1, NOS1, PPIC, PPP2R5C, PRAMEF4, RASD1, SMTN, TRIM26, UBAP2, ZNF697
Column: 12906_2021_3363_MOESM1_ESM.docx-0-Gene
Caption: Ct value are available in Table S4. The primer sequences are shown in Table **S1**  Additional file 1: Table S1. Differential expressed proteins among MCF7 treated combination of MPSE and IR compared to MCF7 treated IR alone. Proteins specific to one of the two groups compared were assigned a fold change of infinity. Table S2. List of primer sequences used in quantitative PCR assays. Figure S1. The uncropped Western blot images corresponding to Fig. 1D showing all the bands. Red boxes indicate the samples of interest. Figure S2. The uncropped Western blot images corresponding to Fig. 3F showing all the bands. Figure S3. The uncropped Western blot images of (A) MCF7 cells (left panel) and (B) MDA-MB231 cells (right panel) showing all the bands corresponding to Fig. 8A and C, respectively. Red boxes indicate the samples of interest. Black box indicates the Western blot images of interested t-AKT, t-ERK1/2 and t-JNK in (A) MCF7 cells and (B) MDA-MB231 cells are from the same membrane

Paper: PMC8254241
